Paper: PMC3428726
Gene lists read by software from the paper's tables and supplementary files (Rummagene). Names were converted to human gene symbols, whatever the organism studied; row order is not kept.

Column: v1.xml-TABLE_III-Electrode
Genes (5): F3, CD4, C4A, SLC25A5, C3
